Paper: PMC5446887
Gene lists read by software from the paper's tables and supplementary files (Rummagene). Names were converted to human gene symbols, whatever the organism studied; row order is not kept.

Column: 1274960.f1.docx-0-OR_1; 1274960.f1.docx-1-95_CI_1
Caption: Supplemental Table 1. Genotype and allele frequencies of chemokine genes polymorphism in BD and healthy cases. Supplemental Table 2. Genotype and allele frequencies of chemokine genes polymorphism in VKH syndrome and healthy cases. Supplemental Table 3. Genotype and allele frequencies of chemokine genes polymorphism in BD stratified by gender. Supplemental Table 4. Genotype and allele frequencies of chemokine genes polymorphism inVKH syndrome stratified by gender. Supplemental Table 5. The best model gene-gene interaction results in BD by MDR. Supplemental Table 6. The best model gene-gene interaction results in VKH by MDR
Genes (11): CCL22, CXCL9, CCL21, CXCL10, CXCL16, CXCL8, CCL16, CCL17, CCL24, CCL5, CXCL12

Column: 1274960.f1.docx-2-Gene; 1274960.f1.docx-3-Gene
Genes (12): CXCL10, CCL21, CCL2, CCL24, CCL22, CCL16, CCL17, CCL5, CXCL12, CXCL8, CXCL9, CXCL16
